Paper: PMC8607722 (part 16 of 20)
Source: Rummagene, which extracts columns of genes from supplementary tables. Genes are given as human symbols even where the study used another organism, and not in the table's order.

Column: 40246_2021_368_MOESM3_ESM.xlsx-DE-VISP-Unnamed_8
Caption: We have used single-cell RNAseq data from **3**  Additional file 3. Supplementary Tables - 4, 10, 13, 14, 17, 18, 19
Genes (2389): AACS, AAK1, AASDHPPT, AASS, ABAT, ABCA10, ABCA2, ABCA5, ABCA8, ABCC8, ABCD2, ABHD13, ABHD14A, ABI2, ABLIM1, ABR, ABRACL, ACADM, ACER3, ACOT7, ACSL3, ACSL6, ACTL6B, ACTN1, ACTR10, ACTR2, ACTR3B, ACTR6, ACVR2A, ADAM11, ADAM22, ADAM23, ADAM9, ADAMTS14, ADAMTS4, ADARB1, ADCY1, ADCY2, ADCYAP1R1, ADD2, ADGRA1, ADGRB1, ADGRB2, ADGRB3, ADGRL2, ADIPOR2, ADRA1A, ADRB1, AFF3, AFMID, AFTPH, AGAP2, AGBL4, AGPAT4, AHI1, AIF1L, AIFM3, AK6, AKAP11, AKAP12, AKAP13, AKAP5, AKAP8L, AKT3, ALCAM, ALDH2, ALDH5A1, ALDOA, ALDOC, AMER2, AMIGO1, AMOTL2, AMPD3, AMPH, AMZ2, ANK3, ANKMY2, ANKRD18A, ANKRD26, ANKRD29, ANKRD33B, ANKRD34C, ANKRD36B, ANKRD42, ANKRD44, ANKRD46, ANKS1A, ANLN, ANO5, ANXA11, ANXA6, AP1G2, AP3B2, AP3M2, AP3S1, APBA2, APC, APLP1, APLP2, APOD, APOO, ARAP1, ARF3, ARF5, ARFGEF1, ARHGAP1, ARHGAP20, ARHGAP23, ARHGAP24, ARHGAP26, ARHGAP29, ARHGAP32, ARHGAP44, ARHGDIG, ARHGEF10, ARHGEF11, ARHGEF12, ARHGEF17, ARHGEF3, ARHGEF37, ARHGEF9, ARK2C, ARL1, ARL3, ARL4C, ARL5A, ARL6IP1, ARL8A, ARL8B, ARLN, ARMC9, ARMH4, ARNT2, ARPC2, ARPC5L, ARPP19, ARPP21, ART3, ASAP1, ASNS, ASNSD1, ASPA, ASPH, ASPHD2, ASPNAT, ASTN1, ATAD1, ATCAY, ATF2, ATG16L1, ATG4C, ATL1, ATL2, ATP10B, ATP13A2, ATP1A1, ATP1A3, ATP1B1, ATP1B2, ATP1B3, ATP2A2, ATP2B1, ATP2B2, ATP2B3, ATP5F1A, ATP5F1B, ATP5F1C, ATP5F1E, ATP5IF1, ATP5MC1, ATP5MC3, ATP5MF, ATP5MG, ATP5MJ, ATP5MK, ATP5PB, ATP5PD, ATP5PF, ATP5PO, ATP6AP2, ATP6V0C, ATP6V0D1, ATP6V1A, ATP6V1B2, ATP6V1C1, ATP6V1D, ATP6V1E1, ATP6V1F, ATP6V1G1, ATP6V1G2, ATP6V1H, ATP8A1, ATP8A2, ATR, ATRNL1, ATRX, AZIN1, B2M, B3GALNT1, B3GALT2, B3GLCT, B4GALNT1, B4GALT6, B4GAT1, BAALC, BASP1, BAZ2B, BBLN, BBS7, BCAN, BCAP29, BCAP31, BCAS1, BCAS2, BCL11A, BDH1, BDP1, BEND5, BEND6, BEST1, BEX1, BEX2, BEX3, BEX4, BEX5, BHLHE22, BHLHE40, BICD1, BICDL1, BIN1, BLCAP, BLOC1S2, BLTP3B, BLVRA, BMAL1, BMERB1, BMPR2, BMS1, BNIP3, BOK, BOLA3, BRINP1, BRINP2, BRINP3, BRK1, BRWD1, BSN, BTBD10, BTBD8, BTF3L4, BZW2, C10orf90, C11orf58, C11orf87, C12orf57, C1orf115, C1orf198, C1orf21, C1orf216, C21orf91, C2CD5, C2orf80, C9orf78, CA10, CA11, CA14, CA2, CAB39L, CABP1, CACNA1A, CACNA1B, CACNA1C, CACNA1D, CACNA1E, CACNA1I, CACNA2D3, CACNB3, CACNB4, CACNG3, CACNG8, CACYBP, CADM3, CADPS, CADPS2, CALM1, CALM2, CALM3, CALY, CAMK1, CAMK1D, CAMK2A, CAMK2B, CAMK2D, CAMK2G, CAMK4, CAMKK1, CAMKK2, CAMKV, CAMLG, CAMSAP2, CAMTA1, CAP2, CAPN3, CAPRIN2, CAPZA2, CARMIL1, CARNS1, CASP8AP2, CBLN2, CBLN4, CBR1, CBX3, CCDC136, CCDC144A, CCDC146, CCDC171, CCDC181, CCDC184, CCDC186, CCDC25, CCDC28A, CCDC30, CCDC34, CCDC6, CCDC85A, CCDC85B, CCDC88A, CCDC91, CCDC93, CCK, CCNC, CCND2, CCNG2, CCNI, CCP110, CCSER1, CCT2, CCT8, CD200, CD22, CD47, CD59, CD82, CD9, CDC27, CDC40, CDC42, CDC42EP1, CDC42EP3, CDC7, CDC73, CDH10, CDH12, CDH13, CDH18, CDH19, CDH2, CDH7, CDH9, CDK14, CDK18, CDK5, CDK5R1, CDKL2, CDKL5, CDKN1C, CDKN2D, CDO1, CDS1, CDS2, CDYL2, CEBPG, CELF1, CELF2, CELF4, CELF5, CEMIP, CEND1, CEP112, CEP15, CERCAM, CERS2, CERS6, CETN2, CFAP221, CFAP298, CFAP36, CFAP69, CHADL, CHCHD2, CHCHD7, CHD3, CHD5, CHD7, CHD9, CHGA, CHGB, CHL1, CHM, CHML, CHN1, CHRD, CHRM1, CHRM3, CIBAR1, CIP2A, CIRBP, CISD1, CIT, CKAP2, CKAP5, CKB, CKMT1A, CKMT1B, CLDN11, CLDN12, CLDND1, CLIC4, CLIP1, CLIP3, CLK1, CLMN, CLSTN1, CLTB, CLU, CLVS2, CMAS, CMTM5, CMYA5, CNBP, CNDP1, CNIH1, CNKSR2, CNNM1, CNP, CNR1, CNRIP1, CNST, CNTN1, CNTN2, CNTN3, CNTN4, CNTN5, CNTNAP1, CNTNAP2, CNTNAP4, CNTNAP5, COA3, COL11A1, COL12A1, COL16A1, COL19A1, COL24A1, COL4A5, COL6A1, COL9A2, COL9A3, COLGALT2, COMMD6, COMMD7, COPRS, COPS2, COPS4, COPS8, COPS9, CORO6, COX17, COX4I1, COX5A, COX5B, COX6B1, COX6C, COX7A1, COX7A2, COX7A2L, COX7B, COX7C, COX8A, COXFA4, CPE, CPLX1, CPLX2, CPM, CPNE2, CPNE4, CPNE5, CPNE6, CPNE8, CPNE9, CPQ, CRACDL, CREB5, CREG2, CRIM1, CRIP2, CRTAC1, CRYAB, CRYM, CSGALNACT1, CSMD1, CSMD2, CSMD3, CSRNP2, CSRNP3, CSRP1, CSTF3, CTDSPL, CTNNA2, CTNNA3, CTNNAL1, CTSA, CTSB, CUEDC1, CUX1, CUX2, CX3CL1, CYB561, CYCS, CYFIP1, CYFIP2, CYP27A1, CYP2J2, CYP4X1, CYRIA, CYTH3, DAAM1, DAPK1, DBNDD2, DCAF6, DCLK1, DCLK2, DCTN3, DCUN1D5, DCX, DDAH1, DDR1, DDX10, DDX17, DDX24, DDX25, DENND1B, DENND5B, DGKB, DGKE, DGKH, DGKI, DGKZ, DHX36, DIPK1B, DIRAS2, DKK3, DLD, DLG3, DLG5, DLGAP1, DLGAP2, DMD, DMTN, DNAAF11, DNAH7, DNAJA1, DNAJA2, DNAJB14, DNAJB2, DNAJC8, DNER, DNM1, DNTTIP2, DOCK1, DOCK10, DOCK5, DOCK7, DOK6, DOP1B, DPP10, DPP4, DPY19L2, DPYD, DPYSL5, DRC11, DRP2, DSCAM, DSEL, DST, DSTN, DTNA, DUSP1, DUSP6, DYNC1I1, DYNC1LI1, DYNC2I1, DYNC2LI1, DYNLL1, DYNLRB1, DYNLT3, DZIP1, DZIP3, ECHDC2, EDIL3, EEF1A2, EEF1B2, EEIG2, EFCAB7, EFHD1, EFHD2, EFNA1, EFNA5, EFR3A, EFS, EGR1, EHBP1, EHD3, EIF1AX, EIF1B, EIF3A, EIF4A2, EIF4E3, ELAVL2, ELAVL4, ELMOD1, ELOC, ELOVL1, ELOVL4, ELP1, EMB, EMC3, EML4, EML6, ENC1, ENO1, ENO2, ENOSF1, ENPP2, ENPP5, ENSA, ENTPD3, ENTPD4, EPB41, EPB41L4B, EPDR1, EPHA3, EPHA4, EPHA5, EPHA7, EPHB6, EPHX4, ERBB3, ERBIN, ERC1, ERC2, ERICH3, ERMN, ERO1A, ESRRG, ETS2, ETV1, EVI2A, EVL, EXOC4, EXOC6, EXTL1, EXTL2, FA2H, FABP3, FAM107B, FAM124A, FAM135A, FAM135B, FAM13A, FAM169A, FAM171B, FAM184A, FAM199X, FAM204A, FAM216A, FAM217B, FAM219B, FAM222A, FAM234B, FAM241B, FAM3C, FAM78B, FAM81A, FAR2, FARP1, FAT3, FAXC, FAXDC2, FBXL16, FBXL2, FBXO11, FBXO2, FBXO3, FBXO33, FBXO34, FBXO41, FBXO44, FBXO7, FBXW7, FEM1B, FGD6, FGF12, FGF13, FGF14, FGF9, FGFR2, FHIP2A, FHL1, FHL2, FIBP, FKBP1B, FKBP3, FLOT1, FLRT2, FLRT3, FMN1, FMN2, FMNL2, FNBP1, FNBP1L, FNDC4, FNDC5, FOCAD, FOLH1, FOXG1, FOXN2, FOXP1, FOXP2, FRAS1, FRMD4A, FRMD4B, FRMPD4, FRRS1L, FRY, FRYL, FSIP1, FSTL1, FSTL5, FTH1, FTL, FXYD6, FXYD7, FYRD1, FZD3, GAB1, GABARAPL1, GABARAPL2, GABBR1, GABBR2, GABRA1, GABRA2, GABRA4, GABRA5, GABRB1, GABRB2, GABRB3, GABRD, GABRG2, GABRG3, GAD1, GAD2, GAL3ST1, GALNT11, GALNT15, GALNT17, GALNT6, GALNT9, GAP43, GAPDH, GASK1B, GATM, GCC2, GDA, GDAP1L1, GFM2, GFOD1, GFPT2, GFRA2, GGA2, GGNBP2, GHITM, GIT2, GJB1, GJC2, GLCCI1, GLDN, GLIPR1, GLMN, GLRB, GLRX, GLRX2, GLS, GLS2, GLTP, GLUL, GMFB, GNAL, GNAS, GNB1, GNB5, GNG2, GNG3, GNL1, GNPDA2, GNPTAB, GOLGA7B, GOLGA8A, GOLGA8B, GOLGB1, GOLM1, GOLT1B, GON4L, GOT1, GPATCH2, GPC1, GPCPD1, GPHN, GPLD1, GPM6A, GPM6B, GPR12, GPR155, GPR158, GPR161, GPR162, GPR22, GPR26, GPR37, GPR85, GPRASP1, GPRC5B, GPX1, GPX4, GRAMD1B, GREM1, GRIA1, GRIA2, GRIA3, GRIA4, GRIK1, GRIK2, GRIN1, GRIN2A, GRIN2B, GRK3, GRM1, GRM3, GRM5, GRM7, GSAP, GSE1, GSK3B, GSKIP, GSN, GSPT1, GSTM3, GTF2A1, GTF3A, GUCY1A1, GUCY1A2, GUCY1B1, H2AZ1, H4C3, HAPLN2, HARS1, HCN1, HDAC11, HDDC2, HDGFL3, HECA, HECTD2, HECW1, HELZ, HERC6, HEXB, HHATL, HHIP, HID1, HIGD1A, HINT1, HIP1, HIP1R, HIPK2, HIVEP1, HIVEP2, HK1, HLF, HMGCR, HNRNPA0, HOMER1, HOOK1, HOOK2, HOPX, HPCAL4, HPRT1, HRH2, HS2ST1, HS3ST1, HS3ST4, HS6ST2, HS6ST3, HSD11B1, HSF2, HSP90AA1, HSP90AB1, HSPA13, HSPA2, HSPA4L, HSPA8, HSPA9, HSPB8, HSPH1, HTATSF1, HTR1F, HTR2A, HTRA1, HYCC1, HYCC2, HYLS1, ICA1, ICA1L, ID2, ID4, IDH3A, IDS, IER3IP1, IFNGR2, IFT22, IFT57, IGSF9B, IL1RAP, ILDR2, IMPA1, INA, INF2, INPP1, INPP4A, INPP4B, INPP5A, INPP5F, IPCEF1, IPO13, IPO5, IQCK, IQGAP1, IQSEC3, IRAG2, ISCU, ITFG1, ITGA11, ITGA2, ITGB1BP1, ITGB8, ITM2C, ITPR1, ITPR2, ITSN1, JAG2, JAK1, JAKMIP1, JAKMIP2, JAM2, JAM3, JCAD, JMJD1C, JPH3, JPT1, KALRN, KAT6B, KBTBD11, KCNA1, KCNA2, KCNA3, KCNA6, KCNAB2, KCNAB3, KCNB1, KCNC1, KCNC2, KCND2, KCNF1, KCNH3, KCNH8, KCNIP1, KCNIP2, KCNIP4, KCNJ10, KCNJ2, KCNJ3, KCNJ6, KCNJ9, KCNMA1, KCNQ2, KCNQ3, KCNQ5, KCNS1, KCNT1, KCNT2, KCNV1, KCTD1, KCTD16, KDM5B, KHDRBS2, KHDRBS3, KIAA0319, KIAA0513, KIAA0825, KIAA1217, KIAA1549, KIAA1549L, KIAA1671, KIAA1755, KIF13B, KIF1A, KIF21A, KIF3A, KIF3B, KIF3C, KIF5C, KIFAP3, KIFBP, KITLG, KLC1, KLF12, KLF9, KLHDC3, KLHL28, KLHL32, KLK6, KNDC1, KNOP1, KPNA2, KRAS, KRR1, KRT222, KSR2, LAMA4, LAMP1, LAMP2, LAMP5, LAMTOR3, LAMTOR5, LANCL1, LARGE1, LARP1B, LASP1NB, LAYN, LDB2, LDB3, LDHA, LDHB, LDLRAP1, LEO1, LGALS3BP, LGALS8, LGI1, LGI2, LHFPL4, LHPP, LIFR, LIN7A, LINGO1, LINGO2, LIPA, LITAF, LLGL2, LMBR1, LMBRD2, LMF1, LMO3, LMO4, LMO7, LMTK1, LMTK2, LOC728392, LONRF2, LPAR1, LPCAT4, LRATD1, LRCH1, LRFN5, LRP1, LRP12, LRP2, LRP8, LRRC28, LRRC37B, LRRC4, LRRC40, LRRC49, LRRC4C, LRRC63, LRRC7, LRRFIP1, LRRIQ1, LRRK2, LRRN3, LRRTM1, LRRTM4, LSAMP, LSM11, LSS, LUZP1, LUZP2, LY6E, LYNX1, LYSMD2, LZTFL1, LZTS2, LZTS3, MACF1, MAG, MAGED1, MAGEF1, MAGI3, MAL, MAL2, MAN1A1, MAN1A2, MAN2A1, MAN2A2, MAOB, MAP1B, MAP1LC3B, MAP2, MAP2K1, MAP3K13, MAP3K5, MAP3K9, MAP4K4, MAP4K5, MAP6, MAP6D1, MAP7, MAP7D2, MAP9, MAPK1, MAPK10, MAPK8, MAPK9, MARCKS, MARCKSL1, MARK1, MAST1, MAST4, MAT2B, MATR3, MBP, MCAM, MCF2, MCTP1, MDGA2, MDH1, ME3, MED10, MED12L, MED21, MEF2A, MEF2C, MEGF10, MEST, METTL9, MFAP3L, MGAT4C, MGLL, MGST2, MIA2, MIA3, MICAL2, MICOS10, MICU1, MICU3, MID1, MID1IP1, MIPOL1, MIS18BP1, MKKS, MKNK1, MKRN1, MLF2, MLIP, MLLT11, MLXIPL, MMD, MMP16, MNAT1, MOAP1, MOB1B, MOB3B, MOBP, MOCS2, MOG, MOK, MORF4L1, MORF4L2, MORN2, MOSMO, MOSPD2, MPHOSPH9, MPP1, MPPED2, MRAP2, MRFAP1L1, MROH1, MRPL15, MRPL27, MRPL32, MRPL33, MRPL34, MRPL35, MRPL51, MRPL9, MRPS18C, MRPS21, MRPS30, MRPS6, MRS2, MRTFB, MSH2, MSRA, MT-ATP6, MT-CO1, MT-CO2, MT-CO3, MT-CYB, MT-ND1, MT-ND4, MT-ND4L, MT-ND5, MT3, MTCL1, MTCL3, MTERF2, MTMR10, MTUS1, MTUS2, MVB12B, MYCBP2, MYEF2, MYH10, MYL12B, MYL6B, MYO15B, MYO16, MYO1B, MYO9B, MYRF, MYRIP, MYT1L, MZT1, N4BP2, NAB1, NAGPA, NALF1, NAP1L1, NAP1L2, NAP1L3, NAP1L5, NAPA, NAPB, NARS1, NAV2, NBEA, NCALD, NCAM1, NCAN, NCBP2, NCDN, NCEH1, NCK2, NCKAP1, NCKAP5, NCR3LG1, NCS1, NDE1, NDEL1, NDFIP1, NDFIP2, NDRG1, NDRG2, NDRG3, NDRG4, NDST3, NDUFA1, NDUFA12, NDUFA13, NDUFA2, NDUFA5, NDUFA6, NDUFA8, NDUFA9, NDUFAB1, NDUFAF1, NDUFAF4, NDUFAF6, NDUFAF7, NDUFB1, NDUFB2, NDUFB3, NDUFB8, NDUFC1, NDUFS1, NDUFS4, NDUFS5, NEBL, NECAB1, NECAP1, NEDD4L, NEDD8, NEFL, NEFM, NEGR1, NEIL1, NEK10, NEK11, NEK3, NELL1, NELL2, NENF, NETO1, NETO2, NEUROD6, NEXMIF, NGEF, NGRN, NIN, NINJ2, NIPAL2, NIPSNAP3B, NKIRAS1, NKX2-2, NKX6-2, NLGN4X, NME1, NME5, NMNAT2, NMT2, NNAT, NNT, NOL4, NOS1AP, NPAS2, NPAT, NPC1, NPDC1, NPEPPS, NPM2, NPR2, NPTN, NPTX1, NPTX2, NPY1R, NQO2, NR1D2, NR2F1, NR3C1, NR4A1, NRBP2, NRCAM, NREP, NRG3, NRGN, NRIP1, NRIP3, NRN1, NRSN1, NRSN2, NRXN1, NRXN3, NSD3, NSF, NSG1, NSG2, NSMAF, NT5C3B, NTAN1, NTN4, NTNG1, NTRK2, NTRK3, NUAK1, NUCB2, NUDC, NUDCD1, NUMB, NUP42, NXPH2, NYAP2, OAT, OAZ1, OBSL1, OCIAD2, ODF2L, OGA, OGDHL, OGFRL1, OLA1, OLFM1, OLFM3, OLIG1, OLIG2, OPALIN, OPCML, OPTN, ORC4, OSBPL10, OSBPL3, OSBPL6, OSBPL8, OSTM1, OTUD3, OXCT1, OXR1, P2RX7, PACC1, PACS2, PACSIN1, PADI2, PAK1, PAK3, PAK5, PALLD, PAM, PAPSS2, PAQR3, PAQR4, PAQR6, PAQR8, PARK7, PARM1, PARP2, PARP8, PBX1, PCDH10, PCDH11X, PCDH11Y, PCDH7, PCDH9, PCLO, PCMT1, PCNP, PCNT, PCNX2, PCP4, PCP4L1, PCSK1, PCSK1N, PCSK2, PCSK6, PDCD5, PDE10A, PDE1A, PDE1C, PDE2A, PDE4A, PDE4D, PDE4DIP, PDE6B, PDE7B, PDE8A, PDE8B, PDGFRB, PDHA1, PDHX, PDK3, PDP1, PDS5B, PDXK, PDXP, PEBP1, PEG10, PEG3, PENK, PEX3, PEX5L, PFDN4, PFDN5, PFKM, PFKP, PFN2, PGK1, PGM2L1, PGP, PHACTR2, PHAX, PHLDA1, PHLDB1, PHLDB2, PHLPP1, PHTF1, PHYHIP, PI16, PI4KA, PIANP, PIAS1, PIBF1, PIEZO2, PIGZ, PIK3C2B, PIK3R1, PIK3R3, PIP4K2A, PITPNA, PITPNB, PITPNC1, PJA2, PKD1, PKIA, PKIG, PKM, PKNOX2, PLAAT3, PLAGL1, PLCB1, PLCB4, PLCXD3, PLD1, PLD3, PLEC, PLEKHA5, PLEKHA6, PLEKHB1, PLEKHB2, PLEKHG3, PLEKHH1, PLK2, PLLP, PLP1, PLPP2, PLPPR1, PLPPR4, PLPPR5, PLXDC1, PLXNA2, PLXNA4, PLXNB1, PLXNB3, PMP2, PMP22, PNISR, PNMA1, PNMA2, PNMA3, PNMA8A, PNPLA8, POLB, POLR1D, POLR2K, POMP, POMT1, PON2, POU6F2, PPARGC1A, PPFIA4, PPIA, PPIG, PPIP5K1, PPIP5K2, PPM1A, PPM1E, PPM1K, PPM1L, PPME1, PPP1CB, PPP1R12A, PPP1R13B, PPP1R14A, PPP1R1A, PPP1R2, PPP2CA, PPP2CB, PPP2R2C, PPP2R5E, PPP3CA, PPP3CB, PPT1, PRCD, PRDX2, PREPL, PREX1, PRICKLE1, PRICKLE2, PRKAA2, PRKACB, PRKAG2, PRKAR1A, PRKAR1B, PRKAR2B, PRKCA, PRKCB, PRKCE, PRKCI, PRMT8, PRMT9, PRPS2, PRR18, PRRG1, PRRT2, PRSS3, PRUNE2, PRXL2A, PSAT1, PSEN1, PSIP1, PSMA1, PSMC3, PSMD1, PSMD12, PSMD14, PSMD7, PSMG1, PSRC1, PTCHD4, PTDSS1, PTEN, PTGDS, PTK2, PTK2B, PTMA, PTN, PTPN14, PTPN18, PTPN20, PTPN4, PTPN5, PTPRB, PTPRG, PTPRM, PTPRN, PTPRN2, PTPRO, PTPRR, PTPRT, PTPRZ1, PTTG1, PURG, PXDN, PXK, PXYLP1, QDPR, QKI, QPCT, R3HDM1, R3HDM2, RAB11A, RAB15, RAB18, RAB1A, RAB26, RAB2A, RAB3A, RAB3B, RAB3C, RAB6B, RAB9B, RABEP1, RAC1, RAD18, RAD51C, RALB, RALGPS2, RALYL, RAN, RANBP2, RAP1GAP2, RAP2A, RAPGEF3, RAPGEF4, RAPH1, RARS1, RASA2, RASAL2, RASD2, RASGEF1A, RASGRP1, RASGRP3, RASL10A, RASSF2, RB1CC1, RBBP8, RBFOX1, RBFOX2, RBFOX3, RBMS1, RBPJ, RCAN2, RDX, REEP1, REEP2, REEP5, REPS1, RET, REV3L, REX1BD, RFK, RFTN1, RFTN2, RFX3, RGCC, RGMB, RGS12, RGS2, RGS4, RGS6, RGS7, RGS7BP, RHBDD2, RHEB, RHOBTB2, RHOG, RHOT1, RHOU, RHPN1, RIC3, RIMBP2, RIMKLB, RIMS1, RIMS2, RIMS3, RIPOR1, RLIG1, RNASE1, RNASET2, RNF11, RNF112, RNF13, RNF130, RNF145, RNF150, RNF175, RNF180, RNF19A, RNF220, RNF24, RNF6, RNFT1, RNH1, ROBO2, ROCK2, RORA, RORB, RPF2, RPGRIP1L, RPH3A, RPL11, RPL14, RPL15, RPL21, RPL22, RPL23, RPL23A, RPL24, RPL26, RPL27, RPL27A, RPL3, RPL31, RPL32, RPL34, RPL35A, RPL37, RPL37A, RPL38, RPL4, RPL41, RPL5, RPL7, RPL8, RPL9, RPRD1A, RPS12, RPS13, RPS14, RPS17, RPS18, RPS20, RPS23, RPS24, RPS27A, RPS28, RPS4X, RPS6, RPS6KA3, RPS6KA6, RPS8, RRBP1, RRP15, RSL24D1, RSPO2, RTF1, RTKN, RTN1, RTN3, RTN4, RUNDC3A, RUNDC3B, RUNX1T1, RUSC1, RXFP1, RYR1, RYR2, RYR3, S100B, S1PR5, SACM1L, SACS, SAMM50, SANBR, SAP18, SARAF, SASH1, SAT1, SATB1, SATB2, SCAI, SCAMP1, SCAMP5, SCD, SCFD1, SCG2, SCG3, SCG5, SCN1A, SCN1B, SCN2A, SCN2B, SCN3A, SCN3B, SCN4B, SCN8A, SCOC, SCP2, SCRN1, SDCBP, SDHB, SDR16C5, SEC61G, SEL1L3, SELENOH, SELENOP, SEMA3A, SEMA3B, SEMA3C, SEMA3E, SEMA4B, SEMA4D, SEMA4F, SEMA5B, SEMA6A, SENP7, SERGEF, SERINC1, SERINC3, SERINC5, SERP2, SERPINE2, SERPINF1, SERPINI1, SESN3, SETBP1, SEZ6L, SEZ6L2, SFXN5, SGIP1, SGK1, SGSM2, SGTB, SH3BGRL, SH3BGRL2, SH3GL2, SH3GL3, SH3GLB2, SH3TC2, SHANK2, SHC3, SHC4, SHFL, SHISA9, SHOC2, SHROOM1, SHROOM4, SHTN1, SIDT1, SIPA1L1, SIPA1L2, SIRT2, SIRT3, SKAP2, SKIL, SKP1, SLAIN1, SLC12A2, SLC12A5, SLC13A3, SLC15A2, SLC16A7, SLC17A6, SLC17A7, SLC18B1, SLC1A1, SLC1A2, SLC1A3, SLC22A15, SLC22A17, SLC23A2, SLC24A4, SLC25A12, SLC25A13, SLC25A3, SLC25A36, SLC25A37, SLC25A4, SLC25A5, SLC27A1, SLC29A1, SLC2A13, SLC2A3, SLC30A3, SLC30A9, SLC31A2, SLC35A1, SLC35D2, SLC35F1, SLC35F3, SLC35G2, SLC38A1, SLC38A11, SLC38A6, SLC39A10, SLC39A14, SLC44A1, SLC44A5, SLC45A3, SLC45A4, SLC48A1, SLC4A10, SLC4A3, SLC4A4, SLC4A7, SLC5A11, SLC5A3, SLC60A1, SLC6A17, SLC7A6, SLC7A8, SLC8A1, SLC8A2, SLC9A6, SLC9A7, SLCO1A2, SLCO3A1, SLF1, SLF2, SLIRP, SLIT2, SLITRK4, SLITRK5, SMAP1, SMARCA1, SMARCA2, SMIM13, SMIM43, SMIM8, SMN1, SMOC1, SMS, SMYD2, SNAP25, SNAP91, SNCA, SNCB, SNN, SNPH, SNRK, SNRPE, SNTG1, SNU13, SNX10, SNX3, SOBP, SOD1, SOHLH1, SORBS1, SORBS2, SORCS1, SORCS3, SORL1, SORT1, SOX10, SOX2, SOX8, SPAG1, SPARC, SPARCL1, SPATA13, SPATA20, SPATS2, SPEF2, SPEG, SPHKAP, SPINT2, SPOCK2, SPOCK3, SPON1, SPOP, SPP1, SPRED2, SPRING1, SPRYD3, SPTAN1, SPTBN2, SPTSSB, SRA1, SRGAP3, SRP14, SRP9, SRPK1, SRRM3, SRRM4, SSB, SSBP1, SSBP2, SSU72, SSX2IP, ST18, ST3GAL6, ST6GAL2, ST7, ST8SIA1, ST8SIA3, ST8SIA4, STAMBPL1, STARD4, STAT4, STAU2, STK24, STK36, STK38L, STMN1, STMN2, STMN3, STRAP, STRBP, STS, STX1A, STX1B, STX3, STXBP1, STXBP3, STXBP5, STXBP5L, SUB1, SUCLA2, SUGP2, SULT4A1, SUMO1, SUMO2, SUN2, SUPT16H, SUSD4, SV2A, SV2B, SVIP, SVOP, SYBU, SYCE1, SYN1, SYN2, SYNE1, SYNGR1, SYNGR2, SYNGR3, SYNJ1, SYNJ2, SYNM, SYNPO2, SYNPR, SYP, SYPL1, SYT1, SYT13, SYT16, SYT4, SYT5, SYT6, SYT7, SYTL2, TACC1, TACC2, TADA1, TAF12, TAF1D, TAF9, TAFA1, TAFA2, TAGLN3, TAOK3, TARBP1, TASP1, TAX1BP1, TBC1D1, TBC1D2, TBC1D30, TBC1D4, TBC1D9, TBPL1, TBR1, TCEAL1, TCEAL2, TCEAL5, TCEAL6, TCEAL8, TCERG1, TCF12, TDP2, TDRP, TENM1, TENM2, TENM4, TERF2IP, TESC, TESPA1, TF, TFEB, TFG, TFRC, THBS2, THEMIS, THRB, THSD7A, THUMPD2, THY1, TIGAR, TIMM17A, TIMP2, TJAP1, TJP2, TLN2, TM6SF1, TM9SF2, TMBIM1, TMC6, TMC7, TMCO1, TMEM106C, TMEM123, TMEM125, TMEM130, TMEM132B, TMEM144, TMEM14A, TMEM14B, TMEM151A, TMEM151B, TMEM160, TMEM165, TMEM170B, TMEM178A, TMEM178B, TMEM205, TMEM229A, TMEM232, TMEM235, TMEM25, TMEM268, TMEM35A, TMEM59L, TMEM63A, TMEM67, TMEM98, TMOD2, TMSB10, TMSB4X, TMTC2, TMTC4, TMX3, TMX4, TNFRSF25, TNIK, TNKS2, TNRC6A, TOLLIP, TOMM20, TOMM5, TOMM70, TOX, TP53TG5, TPD52L1, TPI1, TPM1, TPM3, TPRN, TPT1, TRAF5, TRAK2, TRANK1, TRAPPC6B, TRB, TRERF1, TRHDE, TRIB2, TRIM2, TRIM23, TRIM37, TRIM44, TRIM59, TRIM9, TRIO, TRMT10C, TRMT11, TRMT112, TRMT9B, TRPC3, TRPM2, TRPM3, TSC22D1, TSC22D4, TSG101, TSHZ3, TSLIG1, TSPAN13, TSPAN15, TSPAN3, TSPAN7, TSPOAP1, TSPYL1, TSPYL2, TSPYL4, TTC1, TTC14, TTC3, TTC39B, TTC39C, TTC7B, TTC9B, TTLL7, TTN, TTYH2, TUBA1A, TUBA1B, TUBA4A, TUBB, TUBB2A, TUBB3, TUBB4B, TUBG1, TUBG2, TUSC3, TXN, TXNDC16, TXNIP, TXNRD1, UACA, UAP1, UBA2, UBC, UBE2B, UBE2K, UBE2QL1, UBE2V2, UBE2W, UBE3A, UBL5, UBL7, UBLCP1, UCHL1, UCHL5, UFC1, UGCG, UGP2, UGT8, ULK3, UMAD1, UNC13A, UNC13B, UNC13C, UNC5A, UNC5B, UNC5D, UNC80, UPP1, UQCR10, UQCRB, UQCRC2, UQCRH, UQCRQ, USP11, USP15, USP25, USP33, USP46, USP53, USP54, UTRN, UXS1, VAMP2, VAPB, VAV3, VCL, VDAC1, VDAC3, VEGFA, VEZF1, VGF, VIPR1, VMA21, VPS13A, VPS26A, VPS29, VPS41, VPS45, VPS50, VRK1, VRK2, VSNL1, VSTM2A, VSTM2B, VWA1, VWA5B2, WASF1, WASL, WDFY2, WDR12, WDR17, WDR19, WDR47, WHRN, WLS, WNK2, WSB1, WSCD2, XKR4, XKR6, XPR1, XRCC5, YAF2, YARS1, YPEL3, YPEL5, YTHDC2, YWHAB, YWHAE, YWHAG, YWHAH, YWHAZ, ZBBX, ZBTB20, ZBTB21, ZBTB35, ZC2HC1A, ZC3H15, ZCCHC17, ZCCHC24, ZDBF2, ZDHHC22, ZDHHC23, ZDHHC9, ZEB1, ZEB2, ZFAND1, ZFHX4, ZFYVE16, ZFYVE9, ZHX1, ZKSCAN1, ZMAT2, ZMAT3, ZMAT4, ZNF106, ZNF148, ZNF248, ZNF25, ZNF273, ZNF292, ZNF33B, ZNF385B, ZNF385D, ZNF441, ZNF483, ZNF488, ZNF519, ZNF536, ZNF540, ZNF770, ZNF883, ZNF91, ZRSR2, ZYG11B, ZYX

Column: 40246_2021_368_MOESM3_ESM.xlsx-DE-VISP-Unnamed_9
Caption: We have used single-cell RNAseq data from **3**  Additional file 3. Supplementary Tables - 4, 10, 13, 14, 17, 18, 19
Genes (754): AAK1, AASS, ABAT, ABCA5, ABI2, ABRACL, ABTB3, ACTB, ACTN1, ACTN2, ACVR1C, ADAM23, ADCY2, ADCY8, ADCYAP1R1, ADGRB2, ADGRL3, ADGRV1, AFAP1, AGFG1, AHI1, AHR, AK5, AKAP13, AKT3, ANK1, ANKRD26, ANKRD29, ANKRD36, ANKRD36B, ANKRD36C, ANKRD44, ANKS1A, ANO4, AP1S2, APLP2, ARAP2, ARHGAP32, ARHGEF12, ARHGEF7, ARL4A, ARL4C, ARNT2, ARPC2, ARPC3, ARPP19, ARPP21, ART3, ARX, ATP1A1, ATP1B2, ATP2B1, ATP2B2, ATP2B4, ATP6V0D1, ATP6V1G1, ATP6V1G2, ATP6V1H, AUTS2, B2M, B3GALT2, B3GAT1, B3GLCT, BAIAP2, BASP1, BEX4, BHLHE22, BHLHE40, BLM, BMAL1, BNIP3, BNIP3L, BRINP1, BSG, BTBD3, C11orf87, C14orf132, C1orf115, C1orf21, C8orf34, CA10, CAB39L, CABP1, CACNA2D2, CACNB4, CADPS, CADPS2, CALB1, CALM1, CALM2, CAMK1, CAMK1D, CAMK2A, CAMK2G, CAMK2N2, CAMK4, CAMKK1, CAMKK2, CAMKV, CAP2, CAPZA2, CBLN4, CCDC136, CCDC85A, CCK, CCNI, CCSER1, CD47, CD74, CDH13, CDH7, CDH8, CDH9, CDK14, CDK17, CDK2AP1, CELF2, CELF4, CEMIP, CFL1, CGGBP1, CHD5, CHGA, CHGB, CHML, CHN1, CHN2, CHRD, CKB, CKMT1B, CLK4, CLMN, CMYA5, CNKSR2, CNOT7, CNTNAP2, CNTNAP4, CNTNAP5, COBL, COL12A1, COL16A1, COL19A1, COL25A1, COL7A1, CORO6, CORT, COX5A, COX7A1, CPD, CPLX2, CPNE4, CPNE5, CPNE6, CPNE9, CRB1, CRHBP, CRIP2, CRTAC1, CRYAB, CRYM, CSGALNACT1, CSMD3, CSRNP3, CUX1, CUX2, CXADR, CXXC5, CYRIB, DAPK1, DBI, DCAF6, DCLK1, DDAH1, DGKB, DGKD, DGKE, DIRAS2, DKK3, DLG1, DLX1, DMD, DNAH7, DNER, DOCK11, DOCK4, DPP10, DPP6, DPY19L1, DPYSL2, DRC11, DUSP6, DYNC1I2, DYNC2H1, DYNLL1, DYNLRB1, ECE2, EDIL3, EEF2K, EEIG2, EFR3B, EGR1, EGR3, EID1, EIF1, EIF4A2, ELAVL2, ELAVL4, ELFN1, ELL2, ELMO1, EML6, ENAH, ENC1, ENO2, EPB41L2, EPHA3, EPHA4, EPHB6, ERC1, ESRRG, ETS2, ETV1, EXTL2, FAM110B, FAM171A1, FAM3C, FAM81A, FAM89A, FAT3, FBXO32, FBXW7, FGFR1OP2, FHL2, FLT3, FMN1, FMNL2, FOXP1, FOXP2, FRAS1, FRMD4B, FTH1, FUT9, FXYD6, FXYD7, FYRD1, GABARAPL2, GABRA1, GABRA5, GABRB3, GABRD, GABRG2, GAD1, GAD2, GAS7, GCA, GDA, GFRA2, GIT2, GLCCI1, GLRB, GLRX, GLS, GNAI1, GNAQ, GNG4, GOLGA4, GPAT2, GPCPD1, GPM6B, GPR158, GPR161, GPR26, GRAMD2B, GREB1, GRIA1, GRIA3, GRIA4, GRID2, GRIK1, GRIK2, GRIK3, GRIN2A, GRIN3A, GRIP2, GRM1, GRM3, GSE1, GUCY1A1, GUCY1A2, GUCY1B1, GUK1, H2AZ1, H4C3, HECW1, HGF, HIGD1A, HIVEP2, HLF, HMGN3, HNRNPDL, HOMER1, HOPX, HPCA, HPRT1, HS3ST4, HSPA8, HSPH1, HTR1F, HTR2A, HUNK, ID2, ID4, IER3IP1, IFT57, IGF1, IL11RA, IL1RAP, IMPA1, IPCEF1, IPO5, IQSEC1, IRAG2, ITGA11, ITGAV, ITM2A, ITM2C, JAM2, JCAD, KALRN, KBTBD11, KCNA1, KCNA3, KCNAB1, KCNAB3, KCNC1, KCNC2, KCNH8, KCNIP1, KCNIP4, KCNJ2, KCNJ9, KCNK1, KCNMB2, KCNQ5, KCNS1, KCNT2, KCNV1, KCTD1, KHDRBS2, KHDRBS3, KIAA0319, KIAA1217, KIAA1549L, KIF26B, KIF5C, KLF5, KLF9, KLHDC8A, KLHL2, KLHL5, LAMA4, LAPTM4A, LCP2, LDB2, LDHB, LGI4, LGMN, LHFPL6, LHX6, LIFR, LIMCH1, LIN7A, LINGO1, LINGO2, LMF1, LMO3, LMO4, LMO7, LRP8, LRRC28, LRRC4C, LRRFIP1, LRRIQ1, LRRK2, LRRN3, LSAMP, LUC7L3, LY6H, MAF, MAFB, MAGI1, MAGI3, MAL2, MAP2, MAP2K1, MAP7D1, MAPK10, MAST3, MAT2B, MBNL2, MBP, MDH1, MEF2A, MEIS2, MET, MGAT4C, MIS18BP1, MITF, MLIP, MLLT11, MMP16, MNS1, MOCS2, MOSMO, MPHOSPH8, MPPED1, MRPL41, MRTFB, MSMO1, MT-ND5, MTURN, NAB1, NAPEPLD, NAV1, NCKAP1, NCOA3, NDFIP2, NDUFA5, NECAB1, NECTIN3, NEFL, NEFM, NEK11, NELL2, NENF, NETO1, NETO2, NEUROD6, NFAT5, NFIA, NFIB, NFIX, NGEF, NGRN, NIPAL2, NKTR, NLGN1, NLK, NMU, NNAT, NOP58, NOS1, NPAS1, NPAS2, NPAS3, NPTX1, NPTX2, NPY, NR3C1, NRCAM, NRGN, NRIP3, NRN1, NRXN1, NRXN3, NTM, NTNG1, NTRK2, NUAK1, NXPH1, NYAP2, OAZ1, OBSL1, OLFM1, OLFM3, OSBPL1A, OXR1, PAG1, PAK1, PARK7, PAWR, PCBP1, PCDH11X, PCDH15, PCLO, PCNT, PCP4, PCSK1, PCSK2, PDE4D, PDIA2, PDK3, PDP1, PDZD2, PENK, PFKFB2, PFKP, PFN2, PGM2L1, PHACTR1, PHF20L1, PHLDB2, PHYHIP, PHYHIPL, PIK3CD, PIK3R1, PIP4K2A, PIP5K1B, PLAGL1, PLCB1, PLCH1, PLCL1, PLEKHH2, PLK2, PLXDC2, PLXNC1, PNOC, POLR2K, POU6F2, PPARGC1A, PPFIA2, PPFIBP1, PPIA, PPM1H, PPM1K, PPP1R21, PPP2CA, PPP3CA, PRDM1, PRDM8, PRKACB, PRKAR2B, PRKCA, PRKCB, PRKCG, PRKX, PRNP, PRUNE2, PRXL2A, PSD3, PSRC1, PTBP3, PTEN, PTER, PTK2, PTK2B, PTMA, PTPRD, PTPRK, PTPRM, PTPRZ1, PTTG1, R3HDM1, R3HDM2, RAB2A, RAB3B, RAB3C, RAB3IP, RAB6A, RAP2A, RASGRF2, RASGRP1, RASL10A, RBM26, RBMS3, RBP4, REV3L, RFTN1, RGS11, RGS7, RHBDL3, RHOT1, RIPOR2, RNASET2, RND3, RNF144A, RNPC3, ROBO1, ROBO2, ROCK2, RORA, RORB, RPS6KA2, RPS6KA3, RTN1, RTN4, RUNX1T1, RXFP1, SAMD8, SAT1, SATB1, SATB2, SCAI, SCRN1, SEC14L5, SELENOW, SEMA3A, SEMA4D, SEMA5B, SEMA6A, SERPINE2, SERPINF1, SEZ6L, SFPQ, SH3BGRL2, SH3GL2, SH3PXD2A, SHISA6, SHISA9, SHISAL1, SIDT1, SIRPA, SLC12A2, SLC16A7, SLC17A6, SLC17A7, SLC1A2, SLC20A1, SLC22A17, SLC24A3, SLC38A11, SLC44A1, SLC47A1, SLC4A3, SLC4A4, SLC60A1, SLC6A1, SLC7A14, SLC9A2, SLITRK4, SMARCD3, SMIM43, SMYD2, SNAP25, SNAP91, SNCA, SNCB, SNN, SNX3, SORCS1, SORCS3, SORL1, SORT1, SOX1, SOX6, SPARCL1, SPOCK1, SPOCK3, SPRED1, SPTAN1, SPTBN1, SRRM2, SSBP2, SST, ST6GAL2, STMN1, STMN2, STXBP1, STXBP5L, STXBP6, SUCLA2, SUMO1, SV2B, SYCP2, SYNJ2, SYNPO, SYNPO2, SYNPR, SYT4, SYT6, SYT7, SYTL2, TAC1, TACC1, TAFA1, TAFA2, TAGLN3, TAOK3, TBC1D1, TBL1XR1, TBR1, TCF4, TENM1, TENM3, TESC, TESPA1, THEMIS, THYN1, TIMP2, TLE4, TLN2, TMEM144, TMEM47, TMEM65, TMEM91, TMOD2, TMSB10, TMSB4X, TMTC1, TOLLIP, TOX2, TOX3, TPD52, TPD52L1, TRAF5, TRANK1, TRB, TRHDE, TRIB2, TRIM2, TRIM67, TRPC3, TRPM3, TSC22D1, TSHZ1, TSPYL2, TTC39C, TTYH1, TUBA1A, TUBA1B, TUBA4A, TUBB, TXN, TYRO3, UBE2E2, UBE2E3, UBE2QL1, UBE2W, UNC13B, UPP1, VAV2, VAV3, VDAC1, VGF, VIPR1, VPS13C, VPS26A, VPS41, WASF1, WLS, XKR4, YWHAB, YWHAH, YWHAQ, YWHAZ, ZBTB18, ZDHHC23, ZFYVE21, ZMAT3, ZNF124, ZNF365, ZNF385D, ZNF608, ZNF706
